Gene lists read by software from the paper's tables and supplementary files (Rummagene). Names were converted to human gene symbols, whatever the organism studied; row order is not kept.

Genes (24): ABCG5, ABCG8, ACACA, APOB, BAK1, BAX, CD36, CPT2, FABP4, HMGCR, HMGCS1, MFF, MFN1, MFN2, MT-CO2, MTTP, NFKB1, OPA1, PDK4, PLIN1, SCD, SLC27A1, TLR4, TP53
Column: main.nxml--Gene
Caption: verified by Blast analysis. The primer sequences used in this study are shown in **Table 1**  Gene special primers used in the real-time quantitative reverse transcription PCRFasnSREBP1CACACASCDAPOBMTTPFABP4FATP1CD36PPAR-αCPT1CPT2PDK4PLIN1ABCG5ABCG8HMGCRHMGCS1C/EBPαCOX2TNF-αNF-kBIL1βTLR-2TLR-4MFFMFN2MFN1OPA1DRP1P53BAXBAKCaspase 8Caspase 9

Paper: PMC10555772
